Paper: PMC2702086
Source: Rummagene, which extracts columns of genes from supplementary tables. Genes are given as human symbols even where the study used another organism, and not in the table's order.

Column: pgen.1000562.s016.doc-0-Unnamed_0; pgen.1000562.s015.doc-0-Unnamed_0; pgen.1000562.s017.doc-0-Gene; pgen.1000562.s013.xls-Sheet1-Table_S3_Population_allele_frequencies_for_the_SNPs_identified_among_the_10_TLRs
Caption: ranged from −1.13 to 0.49, with a clear tendency towards negative values (Figure 2B, **Table S6**)  Convergence and summary statistics of the marginal posterior distribution of γ estimations across 10 MCMC Chains with overdispersed starting points.(0.04 MB DOC)  Click here for additional data file
Genes (10): TLR1, TLR10, TLR2, TLR3, TLR4, TLR5, TLR6, TLR7, TLR8, TLR9

Column: pgen.1000562.s019.doc-0-Gene
Caption: high-F ST were located in the cluster TLR10-TLR1-TLR6 (66% of all high-F ST SNPs) (**Table S9**)  List of high-F ST SNPs observed in the 10 human TLRs.(0.08 MB DOC)  Click here for additional data file
Genes (7): TLR1, TLR10, TLR2, TLR4, TLR6, TLR7, TLR8
